Paper: PMC12326308
Source: Rummagene, which extracts columns of genes from supplementary tables. Genes are given as human symbols even where the study used another organism, and not in the table's order.

Column: med-2025-1243-sm.pdf-0-Unnamed_0
Genes (25): RUBCNL ATG5 ATG101 ATG3 DRAM2 ATG4D ULK1 ATG4A NBR1 FYCO1 DEPP1 ATG2A RUBCN ATG4C ATG16L1 WIPI2 ELAPOR2 WIPI1 EI24 ATG13 MTCL2 DRAM1 ULK2 ATG16L2 ELAPOR1

Column: med-2025-1243-sm.pdf-0-Unnamed_1
Genes (26): ATG9A ATG5 ATG4B ATG4D FYCO1 ELAPOR2 ATG4C WIPI1 EI24 ATG101 ATG7 AMBRA1 ATG10 EPG5 DRAM2 ATG14 WIPI2 DRAM1 MTCL2 ELAPOR1 ULK1 RUBCNL ATG9B NBR1 ATG12 ATG2B

Column: med-2025-1243-sm.pdf-0-Unnamed_2
Genes (22): ATG14 DEPP1 ATG4B AMBRA1 EPG5 ATG13 ATG5 ULK2 ATG12 ATG9B ATG2B ATG10 ATG7 FYCO1 ATG3 ATG16L2 WIPI2 RUBCN ATG4A ATG16L1 ATG9A ULK1

Column: med-2025-1243-sm.pdf-0-Unnamed_3
Genes (24): ATG16L1 RUBCN ULK2 ATG13 MTCL2 ATG3 ATG12 ATG4D ATG5 DEPP1 FYCO1 ATG7 NBR1 DRAM2 ATG9A ATG4C ATG4A ATG16L2 ELAPOR2 WIPI1 ELAPOR1 AMBRA1 RUBCNL WIPI2

Column: med-2025-1243-sm.pdf-0-Unnamed_4
Genes (21): ATG9B MTCL2 WIPI2 EPG5 ATG3 RUBCNL ATG4D ATG12 DRAM2 ATG14 RUBCN NBR1 ATG9A EI24 ATG16L1 ATG5 ULK1 ATG4C ATG10 RUFY3 WIPI1

Column: med-2025-1243-sm.pdf-8-Gene; med-2025-1243-sm.pdf-10-Gene; med-2025-1243-sm.pdf-15-Gene
Genes (7): ELAPOR1 ELAPOR2 ATG12 ATG16L2 DRAM1 ATG7 FYCO1

Column: med-2025-1243-sm.pdf-9-Gene; med-2025-1243-sm.pdf-11-Gene; med-2025-1243-sm.pdf-12-Gene; med-2025-1243-sm.pdf-13-Gene; med-2025-1243-sm.pdf-14-Gene
Genes (6): ELAPOR1 DRAM1 ELAPOR2 FYCO1 ATG7 ATG12
